Paper: PMC13642919
Source: Rummagene, which extracts columns of genes from supplementary tables. Genes are given as human symbols even where the study used another organism, and not in the table's order.

Column: 41467_2026_77918_MOESM2_ESM.xlsx-Supplementary_Data_2-Gene
Genes (49): NRAS, MDM2, TLX3, BCORL1, CDK4, DICER1, BRCA2, BTG1, MSH6, GATA1, CDKN2A, KIT, PTCH1, U2AF1, KMT2A, NOTCH1, TRIM28, PMS2, EGR1, FLT3, PTEN, PDGFRB, WT1, CBL, BRAF, NPM1, PATZ1, APC, SDHB, AMER1, CDKN2B, BRIP1, IKZF1, RB1, PIK3CA, NF1, PLAGL2, PHF6, ETV6, FOSL1, PAX5, FBXW7, ACVR1, EP300, CALR, EBF1, KRAS, ARID1A, TP53

Column: 41467_2026_77918_MOESM2_ESM.xlsx-Supplementary_Data_4-Hematological_malignancy_variants
Genes (633): EPAS1, H3C2, HMGA1, PALB2, HOXC11, PTPRT, DLEU7, HOOK3, DAXX, LATS1, GNAS, NIN, TNFRSF17, ASXL1, MYOD1, FYN, ACVR1, GPHN, H4C9, ITK, RBM10, DICER1, CDK6, MAPK1, SETD2, BCL3, NCOA2, ZNF521, KLK2, PIK3CD, DDX6, ATF1, TENT5C, SLX4, KEAP1, CREB3L1, PAX3, RPS24, PSIP1, POU5F1, DNAJC21, HAX1, TGFBR2, CASP8, FANCF, USP8, YWHAE, LMO1, CCNE1, IGK, FGFR2, MAP2K2, APC, PHF6, FOXP1, PHOX2B, MET, DDX3X, SOCS1, ARID1B, ALK, CUX1, JUN, KDM6A, ETV4, NSD1, POU2AF1, RSPO2, CIC, NDRG1, MTOR, CRTC1, MSH6, MYCL, RAD51B, CYLD, ETNK1, B2M, SMO, BARD1, CTCF, FHIT, DNMT3A, SYK, CACNA1D, PLAG1, MAFB, PRDM16, TRD, CHEK2, ETV3, ETV1, GRIN2A, TCF3, BIRC3, AXIN1, TLX3, IL6ST, CDKN2B, DUSP22, TMPRSS2, FIP1L1, GNB1, NFE2L2, ERBB3, MLF1, STN1, FANCE, RPS29, CDC73, ZMYM2, CTNNB1, RPL15, KIF5B, WT1, AFF3, NFKBIE, MSH2, PAX7, MYC, CCDC6, ARHGAP26, NONO, NUMA1, SF3B1, LMNA, EBF1, VAV1, FUS, RPL5, CDKN2C, ID3, SSX4, ERCC6L2, TAL2, KMT2C, CIITA, ATM, PDCD1LG2, TPM3, ACD, SFPQ, RAC1, ETV6, P2RY8, HLA-A, BCL6, SUFU, SRSF2, TRB, RAD21, MAP2K1, TET2, AKT2, EIF3E, MTCP1, ELF4, IKZF1, XPO1, UBE2T, CREB1, RNF213, COL2A1, MALT1, DNAJB1, DOCK8, HOXC13, FLT3, RHOA, PARN, RPL31, BTK, MPL, PDGFB, DNM2, HNRNPA2B1, GOLGA5, FCRL4, NAB2, POLE, PPFIBP1, CARD11, MNX1, TFG, PACSIN2, PAX8, SMAD4, GOPC, ZRSR2, HSP90AA1, FANCA, TCL1A, STAT6, ERBB2, ACSL3, MYB, SALL4, KLF4, PRCC, NCOR2, NUTM1, TRIM24, SSX2, MDM2, NUTM2A, MRTFA, DKC1, PCM1, SDHA, GNAQ, POLD1, JAK1, FGFR1, ELK4, KDSR, CD79B, EPS15, EZR, STRN, ABL1, EPOR, RABEP1, EWSR1, CBLC, PATZ1, PBX1, FANCB, TCF12, CDH1, TSC2, BCORL1, FGFR3, PAX5, RB1, BLM, RPL23, PRRX1, CBLB, ELL, CDKN2A, WRAP53, SH2B3, CAMTA1, DUX4, SLC34A2, LMO2, CLIP3, ESR1, CSF1R, CLTC, MUC1, CD74, PTK6, TBL1XR1, RPL10, TBX3, DDIT3, MN1, RPS10, ABI1, MYH11, CSF2RA, CARS1, TSHR, STAG2, POT1, PRDM1, MAP3K1, KMT2A, NF2, ATRX, MLLT11, MBD4, PDGFRA, BTG1, CLTCL1, H3-3A, RAF1, PLCG2, RPL11, PIM1, GLIS2, SS18, TRRAP, TNFRSF14, CNBP, AMER1, PTPRC, FANCL, BRAF, BCL2, SLC45A3, WIF1, FES, MAP3K13, CREB3L2, AFF1, FEV, NUP98, IL21R, NSD3, HOXD13, STAT3, CD274, SBDS, NTRK1, TAF15, CBL, FSTL3, HNF1A, LIG4, XRCC2, CDH11, RPL35A, RTEL1, RANBP2, HOXA11, HOXA13, SPOP, RSPO3, SET, LPP, MLLT10, TP53, IL3RA, CHD4, PTPRK, SS18L1, BCR, HEY1, PAFAH1B2, MEN1, IKBKB, GATA1, CRTC3, FGFR4, TPM4, ZNF331, PPARG, NPM1, NSD2, ZBTB16, FOXA1, GATA2, CSF3R, U2AF1, IRS4, AR, NOTCH1, MEF2D, GNA11, ZNF384, KIT, AKT1, FANCI, PREX2, KDM5C, HMGA2, PLCG1, RAP1GDS1, WWTR1, STAT5B, ARNT, FLT4, FBXW7, HNRNPH1, SAMD9L, MSI2, IRF4, SMAD2, NFIB, KCNJ5, TRA, KDM5A, HIP1, TOP1, CCND2, CANT1, TPMT, NRG1, MAD2L2, PIK3CB, ATR, TSC1, CHCHD7, NAF1, AFDN, MYH9, MLLT3, RPS17, JAK3, DDR2, GBA1, RPL36, PRPF8, RPL22, IL2, RPS27A, SPEN, RUNX1T1, RPS26, ELANE, CDKN1B, ARID2, BCL11A, H3-3B, SRC, LEF1, KAT6B, BRCA2, DDX41, ANKRD26, FANCD2, NOTCH2, ETV5, ERCC4, GATA3, KMT2D, KLF6, RUNX1, MAP2K4, CD79A, DCTN1, ACKR3, SND1, EZH2, EP300, PPP2R1A, PIK3CA, MITF, FAT1, PTPN13, PRKACA, PPM1D, DEK, PTPRB, RNF43, LIFR, LYL1, MYCN, LATS2, MLH1, CRLF2, CALR, TP63, PER1, SFRP4, RPL26, NUDT15, BCL9L, RPN1, SMARCB1, FOXO1, UBA1, RPS27, EIF4A2, NKX2-1, CCNB1IP1, HOXA9, OLIG2, IGL, CEP43, SUZ12, ROS1, BCOR, SRSF3, PIK3R1, ACVR2A, PMS2, RPS7, TCF7L2, NT5C2, TCEA1, POLQ, TFEB, MECOM, ERG, EGFR, HERPUD1, LASP1, TET1, KDR, MAX, STK11, BCL9, CCND1, TNFAIP3, CCND3, BRD4, RARA, ABL2, MYO5A, CKS1B, BRIP1, ZFHX3, RBM15, TRG, REL, HRAS, ARHGEF12, BCL10, AFF4, NBN, LCK, FLI1, TRIM27, CBFB, ZNF217, KNL1, HOXD11, EML4, NFE2, TRAF7, IGH, HSP90AB1, RNF11, TPR, FANCG, BRD3, CDK12, MED12, MDM4, IL7R, NOP10, NUTM2B, IDH2, HIF1A, TAL1, SIX1, TRIM33, USP6, SDC4, TRIP11, HLF, IDH1, DDX5, MYD88, CNOT3, TINF2, WAS, CREBBP, MLLT6, ATP2B3, FOXO4, RPS19, SH3GL1, FCGR2B, NR4A3, FANCC, WDCP, CLIP1, SMARCA4, FBXO11, NUP214, RMI2, FAS, TFE3, PICALM, ERC1, FOXL2, SH2D1A, MSN, NFKB2, BAP1, CTC1, PML, ATP1A1, SOX2, PRKAR1A, DDX10, TLX1, BCL7A, ASPSCR1, UBR5, SSX1, MAML2, PDE4DIP, AXIN2, PTPN11, COL1A1, NTRK3, ATIC, MIGA1, VHL, ARID1A, NCOA4, BRCA1, KTN1, DROSHA, LRP1B, RET, FAT4, RHOH, STIL, PTEN, MEF2B, PBRM1, CEBPA, MAF, CXCR4, SMARCD1, FOXO3, NFATC2, SETBP1, CDX2, PTCH1, PDGFRB, JAK2, ERBB4, BCL11B, GAS7, BAX, NHP2, PRF1, KAT6A, RPS28, NCOR1, NCOA1, LRIG3, CBFA2T3, CNTRL, DIS3, FUBP1, TERT, SMAD3, NF1, LZTR1, MLLT1, PPP6C, KRAS, ARAF, QKI, NRAS

Column: 41467_2026_77918_MOESM2_ESM.xlsx-Supplementary_Data_5-Solid_tumour_variants
Genes (146): DAXX, MAP2K1, EZH2, PTPN11, TFE3, MYOD1, YAP1, ZFTA, RAD54L, ATM, SMO, SRGAP3, BBC3, NTRK1, MET, BRD2, RAF1, FANCL, ASPSCR1, AGK, FGFR3, SIRAL1, VHL, SMARCB1, ACVR1, PRCC, CCND1, BRD4, CHEK2, BRCA1, PDGFRA, APC, MYCL, RAD51D, KIAA1549, RB1, IDH1, ARID1A, NFIA, PHOX2B, WT1, CCNE1, NUTM2E, IGF1R, CHEK1, ABL1, AKT1, NF2, H3-3A, DICER1, YWHAE, CDK4, RAD51C, NTRK2, PRKACA, MSH2, MAPK1, MDM4, H3-3B, MN1, BRD3, TERT, FGFR4, PTCH2, CCDC6, MDM2, PMS2, NTRK3, TP53, MSH6, KIT, GNAI1, EPHB2, CREBBP, ASXL1, DNAJB1, MYC, ALK, MYCN, BRIP1, PRKAR1A, EMSY, SETD2, PALB2, MACF1, PPM1D, H3C3, CDKN1A, NUTM1, ARID1B, FGFR1, CCND2, AKAP9, DROSHA, RAD51B, ATR, EGFR, MITF, FBXW7, AMER1, H3C14, NF1, IDH2, CDKN2A, PIK3R1, TSC1, CDKN2B, BRAF, BARD1, FANCI, CDK12, HRAS, NUTM2B, PIN1, FXR1, CIC, ERBB2, DPYD, SUFU, NRAS, PMS1, CTNNB1, MRE11, ETV6, KRAS, PPP2R2A, LIN28B, BRCA2, PIK3CA, TFEB, SMARCA4, KMT2A, DDX3X, FGFR2, MLH1, ATRX, MAP2K2, BCOR, CDK6, SMARCE1, TSC2, PTCH1, GPR161, RET, H3C2, PTEN

Column: 41467_2026_77918_MOESM2_ESM.xlsx-Supplementary_Data_6-Germline_variants
Genes (115): FANCG, TERT, REST, ELP1, FANCI, NRAS, ERCC1, SHOC2, FANCF, RET, ATM, TBXT, WRAP53, PHOX2B, NOTCH3, ALK, DIS3L2, MAP2K2, MTAP, FANCA, TNFRSF11A, NFIX, MSH2, ERCC5, BRIP1, MSH6, WT1, FANCD2, NSD1, SUFU, ACD, XPC, PARN, PIK3CA, NYNRIN, CTC1, IGF2, RB1, NF1, TRIM37, TP53, TSC1, CTR9, NF2, KRAS, HRAS, TRIP13, XPA, MAP2K1, EZH2, CDC73, GPR161, ERCC2, FANCM, MEN1, FANCB, BRAF, SMARCA4, BRCA1, PTCH1, SMARCB1, WRN, BMPR1A, NBN, SDHB, RTEL1, PMS2, PAX5, SMAD4, NHP2, PRKAR1A, TINF2, PDGFRB, POLH, SLX4, KLLN, PDGFRA, SOS2, DKC1, MAX, PTEN, BUB1B, FANCL, PALB2, PPP1CB, RAD51C, TRIM28, LZTR1, SQSTM1, PAX6, CDKN1C, TSC2, FANCE, BRCA2, GPC3, PTPN11, NOP10, RAF1, SPRED1, VHL, AKT1, DDB2, RIT1, ERCC3, BLM, FANCC, SOS1, MLH1, APC, ERCC4, STK11, SDHD, RECQL4, CBL, DICER1
